Paper: PMC13533249
Source: Rummagene, which extracts columns of genes from supplementary tables. Genes are given as human symbols even where the study used another organism, and not in the table's order.

Column: SMLL-22-e06712-s001.docx-1-Gene
Genes (13): ACTB, OCLN, SLC2A1, ABCB1, VEGFA, LRP1, GFAP, PECAM1, TGFB1, VIM, EGFR, TJP1, LCN2
